Paper: PMC9928118
Gene lists read by software from the paper's tables and supplementary files (Rummagene). Names were converted to human gene symbols, whatever the organism studied; row order is not kept.

Column: pcbi.1010874.s011.xlsx-Sheet_1-Unnamed_5
Caption: (Supplementary Data 2), the list of 768 peptides analyzed by docking and microarray binding (**Supplementary Data 3**)  Sequence motifs learned by the sequence generative model.(XLSX)  Click here for additional data file
Genes (22): AKAP5 CACNA1H CACUL1 CAPN11 CEACAM5 CLMB FLNA JHY KCNK18 KCNN2 LCORL NFATC1 NFATC2 NFATC3 NFATC4 NRG2 NUP153 PTBP3 RCN1 RIPOR2 SLC4A7 SLC9A1

Column: pcbi.1010874.s009.xlsx-Sheet_1-Cn_binders
Caption: The following are made available as supplementary data: The list of seed Cn interactors (**Supplementary Data 1**)  List of natural Calcineurin-binding fragments identified by previous studies.(XLSX)  Click here for additional data file
Genes (41): AKAP5 ALYREF ATG13 CABIN1 CACNA1H CACUL1 CAPN11 CEACAM5 CLMB DCPS FLNA JHY KCNH6 KCNK18 KCNN2 KHDRBS2 KHDRBS3 LCORL MTF1 NFATC1 NFATC2 NFATC3 NFATC4 NLRP2 NRG2 NUP153 PCLO PHC1 PTBP3 RCN1 RCN2 RIPOR2 RTN1 SLC4A7 SLC9A1 SPAG9 SRSF5 SSC5D STARD8 VANGL2 WNK2
